Paper: PMC11234031
Gene lists read by software from the paper's tables and supplementary files (Rummagene). Names were converted to human gene symbols, whatever the organism studied; row order is not kept.

Column: main.nxml-Table_1-Code; main.nxml-Table_4-Genotype
Genes (7): BAG6 C6orf47 CLIC1 GPANK1 MSH5 PRB3 WHR1
